Paper: PMC10926146 (part 3 of 8)
Gene lists read by software from the paper's tables and supplementary files (Rummagene). Names were converted to human gene symbols, whatever the organism studied; row order is not kept.

Column: mmc3.xlsx-Astrocytoma-Differentially_expressed_genes_in_astrocytoma_subtype_LGG
Genes (1746): A2M, A2ML1, A4GALT, AADAT, AASS, ABCA1, ABCA8, ABCC4, ABCC6, ABCC9, ABCD1, ABCG2, ABHD15, ABHD4, ABHD5, ABI3, ABI3BP, ACBD7, ACOT1, ACP5, ACSM5, ACTB, ACTG1, ACTL6A, ACTMAP, ADA, ADAM28, ADAMTS8, ADAMTS9, ADAP2, ADCY2, ADCY7, ADORA3, ADPRH, ADRB2, AEBP1, AGA, AGPAT5, AGRN, AGTRAP, AHCY, AHNAK, AHR, AIF1, AIMP2, AKAP13, AKAP19, AKAP3, AKNA, AKR1C3, ALCAM, ALDH1B1, ALDH3B1, ALDH4A1, ALDH9A1, ALK, ALOX5AP, AMIGO2, AMOT, ANG, ANGPTL4, ANKRD45, ANLN, ANO6, ANTXR1, ANTXR2, ANXA1, ANXA2, ANXA4, ANXA5, AOAH, AP3B1, APBB1IP, APBB2, APCDD1, APH1A, APLF, APLN, APLNR, APOBEC3C, APOC1, APOE, APOL1, APOL3, APOL6, APOM, AQP1, AQP4, ARAP2, ARC, ARHGAP10, ARHGAP11A, ARHGAP18, ARHGAP24, ARHGAP25, ARHGAP30, ARHGAP31, ARHGAP32, ARHGAP42, ARHGAP6, ARHGDIB, ARHGEF6, ARID5A, ARID5B, ARL4A, ARMH4, ARPC1B, ARRDC4, ASAP1, ASAP3, ASCL1, ASXL3, ATAD2, ATOH8, ATP10D, ATP13A4, ATP6V0E1, ATP7A, ATRNL1, AXL, AZGP1, B2M, B3GALT2, B3GNT2, B3GNT5, B3GNT9, B9D2, BAALC, BACE2, BACH1, BAIAP3, BAMBI, BARD1, BATF2, BATF3, BAZ1A, BBOX1, BBS12, BCAN, BCAT1, BCHE, BCKDHA, BCL11B, BCL2, BCL2L11, BCL2L12, BCL6B, BDH2, BEND5, BGN, BIN2, BLVRB, BMP2, BMP7, BMP8A, BMPR1B, BNC2, BRCA1, BRCA2, BST2, BTBD17, BTG3, BTK, BTN3A2, C10orf90, C19orf38, C1QA, C1QB, C1QC, C1QL1, C1QTNF1, C1QTNF6, C1R, C1RL, C1S, C1orf198, C2, C21orf91, C22orf23, C2CD2, C2orf72, C3, C3AR1, C4A, C5AR1, C6orf120, C6orf52, C7orf25, CA2, CACHD1, CACNA1H, CACNA2D4, CACNG4, CALCRL, CALR, CALU, CANT1, CAP1, CAPG, CARD10, CARD11, CARD6, CARHSP1, CASP1, CASP7, CASP8, CASS4, CASTOR1, CASZ1, CAT, CAV1, CBX2, CC2D2A, CCDC102A, CCDC102B, CCDC14, CCDC15, CCDC160, CCDC71, CCDC73, CCDC80, CCDC86, CCDC88C, CCL2, CCN1, CCN2, CCNB2, CCND1, CCND2, CCNYL1, CCRL2, CD109, CD14, CD163, CD24, CD276, CD300A, CD302, CD37, CD38, CD4, CD44, CD53, CD58, CD63, CD68, CD74, CD81, CD82, CD9, CD93, CD99, CDC14A, CDC14B, CDC20, CDC25A, CDC42EP1, CDCA5, CDCA7, CDCA7L, CDCA8, CDH1, CDH11, CDH13, CDH2, CDH20, CDH6, CDHR1, CDK1, CDK2, CDK2AP1, CDK4, CDK6, CDKN1A, CDKN1C, CDKN2B, CDT1, CDYL, CEBPA, CEBPB, CENPF, CENPH, CENPN, CENPQ, CETN2, CFAP276, CFAP300, CFI, CGNL1, CH25H, CHCHD5, CHEK2, CHGA, CHI3L1, CHST1, CHST14, CHST15, CHST3, CHST9, CIB1, CKLF, CKS1B, CLDN11, CLEC2D, CLEC7A, CLIC1, CLIC4, CLU, CMPK2, CMTM1, CMTM3, CMTM5, CMTM6, CNKSR3, CNN2, CNN3, CNP, CNPY3, COL14A1, COL1A1, COL1A2, COL3A1, COL4A1, COL4A2, COL4A5, COL4A6, COL5A2, COPZ2, COQ2, CP, CPM, CPNE2, CPNE5, CPS1, CPT1A, CPT2, CRACD, CRB2, CREB3L2, CRIP2, CRISPLD1, CRTAP, CRYAB, CRYBG3, CRYZ, CSF1, CSF1R, CSF2RB, CSF3R, CSGALNACT1, CSPG4, CSPG5, CSRP2, CTDSP1, CTNNA1, CTNS, CTSC, CTSH, CTSO, CTSS, CTXN1, CX3CL1, CX3CR1, CXCL12, CXCL14, CXCL16, CXCR4, CYB561D2, CYBA, CYBB, CYBRD1, CYFIP1, CYP1B1, CYREN, CYTH4, CYTIP, DAAM2, DAD1, DAG1, DAP, DAPK1, DARS1, DBI, DBX2, DCAKD, DCDC2, DCHS1, DCHS2, DCLK2, DCX, DDAH2, DDN, DDO, DDR1, DDX60, DDX60L, DECR1, DEF6, DEGS1, DENND2A, DENND2D, DENND3, DEPDC7, DERA, DGAT2, DGKB, DHFR2, DHRS3, DHRSX, DIAPH2, DIAPH3, DIPK1C, DIRAS3, DISC1, DISP3, DLEC1, DLL1, DLL3, DNAAF19, DNAH7, DNAH9, DNAI7, DNALI1, DNASE2, DNER, DOCK1, DOCK10, DOCK11, DOCK2, DOCK7, DOCK8, DOK1, DOK5, DOLK, DPCD, DPEP2, DPP10, DPYD, DPYSL3, DRAM1, DRC10, DRP2, DSC2, DSCAM, DSEL, DTX3L, DUSP18, DUSP19, DUSP6, DYNC2I2, DYRK3, E2F1, E2F3, EBF4, ECE1, ECM2, EDN3, EDNRA, EDNRB, EEPD1, EFEMP1, EFHD1, EFNB1, EFNB3, EGFR, EGLN3, EGR1, EGR3, EHD2, EHHADH, EIF3CL, EIF4EBP1, EIF4EBP3, EIF5AL1, ELF1, ELF4, ELFN1, EMB, EME1, EMILIN1, EMILIN2, EML1, EMP1, EMX2, ENAH, ENC1, ENKUR, ENOX1, ENPP6, ENTREP1, EPAS1, EPB41L2, EPB41L4A, EPHA3, EPHB2, EPHB4, EPOP, EPSTI1, ERAP1, ERAP2, ERBB2, ERBB3, ERBIN, ERF, ERMAP, ETFRF1, ETNK2, ETS1, ETV4, ETV6, EVC, EVI2A, EVI2B, EYA2, EZR, F12, F13A1, F3, F5, F8, FADS2, FAM111A, FAM120C, FAM124B, FAM167A, FAM181B, FAM20A, FAM78A, FAM81A, FANCF, FARP1, FAS, FAT1, FAT3, FAT4, FBLIM1, FBLN5, FBN1, FBXL14, FBXL18, FBXL7, FBXO32, FBXO36, FCER1G, FCGBP, FCGR1A, FCGR2A, FCGR3A, FCGRT, FDXACB1, FERMT1, FERMT2, FERMT3, FGD2, FGD3, FGF11, FGF13, FGF2, FGL2, FHL3, FHOD3, FIBIN, FILIP1, FILIP1L, FJX1, FKBP10, FKBP5, FKBP9, FLI1, FLNC, FLRT2, FLT3LG, FLT4, FLVCR2, FMO2, FMO4, FMOD, FN1, FNDC3B, FOS, FOXD1, FOXJ1, FOXM1, FOXO1, FOXO3B, FPR1, FREM2, FRMD4B, FSCN1, FSTL1, FTL, FXYD5, FYB1, FYCO1, FZD5, FZD8, G6PC3, GAB1, GAB2, GAB3, GADD45A, GAL3ST4, GALM, GALNT1, GALNT10, GALNT6, GAS1, GASK1B, GATD3, GBP1, GBP2, GBP3, GBP4, GEM, GFAP, GFRA1, GGT5, GHR, GIMAP1, GIMAP2, GIMAP4, GIMAP5, GIMAP6, GIMAP8, GINS4, GIPC3, GJA1, GLB1L2, GLDC, GLDN, GLI2, GLI3, GLIPR1, GLIPR2, GLIS3, GLT8D2, GLUD1, GLUD2, GLUL, GM2A, GMFG, GMIP, GNA12, GNA13, GNA14, GNAI2, GNB4, GNG12, GNG2, GNG5, GNL3L, GOLIM4, GPC2, GPC4, GPC6, GPIHBP1, GPM6B, GPNMB, GPR132, GPR137B, GPR153, GPR160, GPR17, GPR37, GPR75, GPSM3, GPT2, GPX1, GPX7, GRAMD2B, GRAP, GRHL3, GRIA3, GRID1, GRIK3, GRIK4, GRIN3A, GRN, GSDME, GSG1L, GSN, GSTZ1, GTSE1, GUCY1A1, GULP1, GYG2, GYPC, HARBI1, HAVCR2, HCFC2, HCK, HCLS1, HCST, HDAC1, HEATR5A, HEG1, HEPACAM, HEPH, HERC5, HERC6, HES6, HEY1, HEY2, HFE, HGF, HHAT, HHEX, HIPK2, HK2, HLA-A, HLA-B, HLA-C, HLA-DMA, HLA-DMB, HLA-DOA, HLA-DPA1, HLA-DPB1, HLA-DQB1, HLA-DRA, HLA-DRB1, HLA-DRB5, HLA-E, HMCN1, HMG20B, HMGB3, HMGN5, HMMR, HMOX1, HNMT, HNRNPA1L2, HPSE, HS1BP3, HSD17B10, HSDL2, HSPA2, HSPB8, HSPG2, HTRA1, HVCN1, HYAL2, HYCC1, ICAM1, ID1, ID2, ID3, ID4, IDH1, IDH2, IDS, IER3, IFI16, IFI30, IFI35, IFI44, IFI44L, IFIH1, IFIT2, IFIT3, IFNGR1, IFT70A, IGDCC4, IGF2, IGFBP2, IGFBP3, IGFBP5, IGFBP7, IGSF1, IGSF11, IGSF3, IGSF6, IKBIP, IKZF1, IL10RA, IL12A, IL13RA1, IL15RA, IL17RD, IL18, IL1RAP, IL33, IL4I1, IMPA2, IMPACT, INAVA, INF2, INHBB, INMT, INPP5D, INPPL1, IP6K3, IQCH, IQCK, IQGAP2, IRAG1, IRAG2, IRAK3, IRF5, IRF8, ISG15, ISLR, ISOC1, ITGA5, ITGA6, ITGAL, ITGAM, ITGAX, ITGB1, ITGB2, ITGB4, ITGB5, ITGB8, ITM2A, ITM2C, ITPKB, ITPR2, ITPRIP, ITPRIPL2, JAG1, JAM2, JCAD, JPH2, KALRN, KANK2, KCNE3, KCNF1, KCNIP3, KCNJ10, KCNJ2, KCNJ8, KCNK2, KCNMB1, KCNQ1, KCNS3, KCNT2, KCTD4, KDR, KIAA0040, KIAA1549, KIAA1671, KIAA1755, KIF11, KIF13B, KIF15, KIF17, KIF21B, KIF23, KIF24, KIF26A, KIF2A, KIF2C, KIF7, KITLG, KLF10, KLHL13, KLHL25, KLHL4, KLHL5, L3MBTL4, LACTB2, LAIR1, LAMA1, LAMA4, LAMB2, LAMC3, LAMP2, LAP3, LAPTM4A, LAPTM4B, LAPTM5, LAT2, LAYN, LBH, LCP1, LCP2, LDB2, LFNG, LGALS3BP, LGALS9, LGMN, LGR5, LHFPL2, LHFPL3, LIFR, LILRB1, LILRB2, LILRB4, LIMD1, LIMD2, LIPA, LITAF, LIX1, LMO2, LMO3, LMO4, LOXL3, LPAR6, LPCAT2, LPL, LRATD2, LRIG1, LRIG3, LRP10, LRP4, LRP5, LRRC1, LRRC10B, LRRC17, LRRC4C, LRRC8B, LRRC8C, LRRCC1, LRRN1, LRRTM1, LRRTM4, LSP1, LTBP1, LTBP4, LUM, LUZP2, LY6H, LY96, LYL1, LYPD1, LYVE1, LYZ, LZTS1, MAFB, MAGED4, MAGED4B, MAGEL2, MAGT1, MAN2B2, MAOA, MAP3K8, MAP7D3, MAPKAPK3, MAPRE1, MARCKSL1, MASP1, MAST3, MATN2, MATR3, MBOAT1, MCUB, MDFI, MDFIC, MDGA2, MEF2C, MERTK, MEST, METTL1, MEX3A, MFAP3, MFAP4, MFNG, MFSD2A, MGP, MGST1, MID1IP1, MINDY4, MITF, MKLN1, MKRN3, MKX, MLC1, MLEC, MMD, MMD2, MMP14, MMP19, MMP2, MMP28, MN1, MNDA, MORN2, MOV10, MPEG1, MPST, MRC2, MRO, MRPL19, MS4A4A, MS4A6A, MS4A7, MSI1, MSMP, MSN, MSR1, MSTN, MSX1, MT1X, MT2A, MTHFD2, MUC1, MX1, MX2, MYBPC1, MYC, MYCN, MYH7, MYLK, MYLK2, MYO10, MYO16, MYO1E, MYO1F, MYO7B, MYOF, NAGA, NAGLU, NAV1, NBPF10, NCALD, NCAM2, NCAN, NCAPH, NCF1, NCF2, NCKAP1L, NCKAP5, NDE1, NDN, NDST1, NECAB1, NECAB2, NECTIN2, NECTIN3, NEDD1, NEDD4, NEDD9, NEK11, NEK6, NEK7, NES, NEU4, NEURL1B, NFAM1, NFATC1, NFKB2, NGEF, NIBAN1, NID1, NINJ1, NINJ2, NIPAL4, NKAIN4, NKX2-2, NLRC5, NLRP3, NMB, NME2, NMI, NOTCH1, NOTCH2, NOTCH3, NPAS3, NPC2, NPL, NPM3, NPNT, NPTX2, NRARP, NRG3, NRGN, NRP1, NRP2, NSUN7, NT5E, NTN1, NTN4, NTRK2, NUDT1, NUF2, NUSAP1, NXPH1, NXT2, OAF, OAS1, OAS2, OAS3, OASL, ODC1, OLFM2, OLFML2A, OLFML2B, OLFML3, OLIG1, OLIG2, OLR1, OMG, OPN3, ORAI1, OSBPL11, OSBPL3, OSGIN2, OSMR, OST4, OTULINL, OXTR, P2RY13, PABPC5, PACC1, PACRG, PADI2, PALLD, PALM2AKAP2, PALMD, PAMR1, PANX1, PARD3, PARM1, PARP12, PARP14, PARP4, PARP9, PARVG, PBXIP1, PCBD2, PCDH10, PCDH17, PCDH18, PCDH19, PCDH7, PCDH8, PCDHB8, PCDHB9, PCDHGA10, PCOLCE2, PCSK1, PCYT1B, PDE2A, PDE4B, PDE8A, PDGFC, PDGFRA, PDIA4, PDIA5, PDIA6, PDK3, PDK4, PDLIM5, PDLIM7, PDPN, PDZRN3, PEA15, PEX10, PFKFB2, PFKFB3, PGCKA1, PGF, PHETA2, PHF21B, PHGDH, PHLDA1, PHLPP1, PI16, PID1, PIK3AP1, PIK3R1, PIK3R5, PIK3R6, PIPOX, PLA2G4A, PLAAT4, PLAU, PLB1, PLBD1, PLCB2, PLCG2, PLCXD2, PLD1, PLD4, PLEK, PLEKHA2, PLEKHA4, PLEKHA7, PLEKHF2, PLEKHG1, PLEKHM3, PLEKHO2, PLIN3, PLK2, PLOD1, PLOD2, PLOD3, PLP1, PLPP3, PLPPR4, PLPPR5, PLS3, PLSCR1, PLSCR4, PLTP, PLVAP, PLXDC2, PLXND1, PMAIP1, PMEPA1, PMM2, PMP2, PMP22, PNMA2, PNPO, POC1A, PODN, PODXL, POFUT1, POLD4, PON2, POPDC1, POU3F2, PPARA, PPIB, PPIC, PPP1R14B, PPP1R3B, PPP1R3C, PPP2R3A, PPP2R5A, PRCP, PRDM16, PRDM5, PRDX4, PREX1, PRH1, PRICKLE2, PRKCA, PRKCQ, PRKD1, PRKD2, PRKD3, PRKX, PRMT2IP, PROM1, PROS1, PRR5L, PRRG1, PRRG4, PRRX1, PRSS23, PRTFDC1, PRTG, PSAT1, PSD4, PSENEN, PSKH1, PSMA2, PSMB8, PSMB9, PSRC1, PSTPIP1, PTAFR, PTGFRN, PTGIS, PTGS1, PTN, PTPN13, PTPN6, PTPN7, PTPRC, PTPRF, PTPRK, PTPRO, PTPRT, PTPRZ1, PTTG1, PTTG1IP, PWP2, PXDN, PYCR1, PYGL, QKI, QPCT, RAB13, RAB20, RAB31, RAB32, RAB3IL1, RAC2, RAD9B, RADX, RAMP1, RAMP2, RANBP3L, RAP2A, RAP2B, RASAL3, RASGRP3, RASGRP4, RASL12, RASSF2, RBM43, RBM47, RCBTB2, RCSD1, RDH10, RDX, RELB, RELL1, RENBP, REST, RFTN1, RFTN2, RFX4, RFXANK, RGMA, RGPD3, RGS1, RGS10, RGS19, RGS4, RHBDF2, RHOBTB1, RHOBTB3, RHOC, RHOG, RHOU, RIBC1, RIN2, RIN3, RIPK2, RNASE1, RNASE4, RNASEL, RNASET2, RND2, RND3, RNF125, RNF13, RNF141, RNF180, RNF213, ROBO4, RP2, RPL41, RPN2, RPRM, RPSA2, RREB1, RSAD2, RTKN, RUNX1, RUNX2, RUNX3, RXRA, RXRG, S100A10, S100A11, S100A16, S1PR1, S1PR2, S1PR3, SACK1H, SALL1, SALL3, SAMD11, SAMD5, SAMD9, SAMD9L, SAMSN1, SASH1, SASH3, SATB2, SCAMP2, SCARA3, SCD, SCD5, SCFD2, SCIN, SCRG1, SDC3, SDC4, SDK1, SDK2, SDSL, SEC14L2, SELENOP, SELL, SELPLG, SEMA3C, SEMA5A, SEMA5B, SEMA6D, SERF1A, SERPINA1, SERPINB8, SERPINE1, SERPINE2, SERPINF1, SERPINH1, SFRP2, SFRP4, SGCD, SGK3, SGSH, SH3BGRL, SH3BGRL3, SH3BP2, SH3BP4, SH3KBP1, SH3RF1, SH3RF3, SH3TC1, SH3TC2, SHB, SHC4, SHD, SHISA9, SHKBP1, SHROOM4, SIGLEC10, SIL1, SIPA1, SIPA1L2, SIX5, SKA3, SLA, SLC10A4, SLC11A1, SLC12A4, SLC12A8, SLC14A1, SLC15A2, SLC15A3, SLC16A1, SLC1A2, SLC1A4, SLC1A5, SLC25A15, SLC25A20, SLC29A3, SLC2A10, SLC2A4, SLC2A5, SLC31A1, SLC31A2, SLC35D2, SLC35F1, SLC35F2, SLC37A2, SLC38A3, SLC38A5, SLC39A1, SLC39A11, SLC40A1, SLC44A5, SLC49A4, SLC4A2, SLC4A4, SLC6A9, SLC7A11, SLC7A2, SLC7A7, SLC9A9, SLCO1C1, SLCO2A1, SLCO2B1, SLFN11, SLFN12, SLFN13, SLIT1, SLITRK2, SMAD1, SMAD3, SMO, SMOC1, SMOX, SNTB1, SNX18, SNX20, SNX7, SOCS3, SORCS1, SORT1, SOX11, SOX13, SOX2, SOX21, SOX4, SOX5, SOX6, SOX8, SOX9, SP100, SP110, SP140L, SPA17, SPARC, SPARCL1, SPATA24, SPHK1, SPI1, SPN, SPOCD1, SPON1, SPP1, SPR, SPSB1, SPSB4, SPTLC1, SPTLC3, SQOR, SRBD1, SRGAP1, SRGN, SRI, SRPX, SRR, SSPN, ST6GAL1, ST6GAL2, ST8SIA4, STAB1, STARD13, STARD8, STC2, STING1, STK17B, STK3, STK32B, STOM, STON1, STON2, STOX1, STX17, STXBP2, SUCLG2, SULF1, SULF2, SULT1C4, SUMF1, SUSD1, SWAP70, SYDE1, SYK, SYNC, SYNM, SYNPO2, SYPL1, SYT17, SYTL3, SYTL4, TAGAP, TAGLN2, TAL1, TANC2, TAP1, TAPBPL, TARDBP, TAX1BP3, TBX15, TBX19, TBXA2R, TBXAS1, TCF12, TCF7L2, TCIM, TCN2, TEAD1, TEAD2, TENT5C, TES, TET2, TFPI, TGFB1, TGFB2, TGFBI, TGFBR2, TGFBR3, TGIF1, TGIF2, THBS2, THBS4, THRB, THSD4, TICAM1, TIE1, TIMP2, TIMP3, TIPARP, TIPE2, TIPE3, TJP1, TJP2, TLR1, TLR2, TLR3, TLR4, TLR5, TLR6, TM6SF1, TM7SF3, TM9SF1, TMBIM6, TMC6, TMC8, TMCC3, TMCO1, TMCO4, TMED1, TMED10, TMED5, TMEM100, TMEM106A, TMEM119, TMEM123, TMEM131L, TMEM132B, TMEM140, TMEM150C, TMEM154, TMEM176A, TMEM176B, TMEM185B, TMEM45A, TMEM47, TMEM54, TMEM71, TMEM86A, TMSB10, TMT1A, TMTC1, TMX1, TNC, TNFAIP3, TNFRSF10B, TNFRSF12A, TNFRSF19, TNFRSF1A, TNFRSF1B, TNFRSF21, TNFSF10, TNIP2, TNS1, TOP1MT, TOR3A, TOX, TOX2, TOX3, TP53, TP53BP2, TP53I13, TP53I3, TPBG, TPP1, TPST1, TPX2, TRAF3IP2, TRAF4, TRAM1, TRIL, TRIM14, TRIM21, TRIM22, TRIM36, TRIM38, TRIM47, TRIM5, TRIP13, TRPS1, TSEN34, TSHZ3, TSKU, TSPAN12, TSPAN14, TSPAN3, TSPAN6, TSPO, TST, TTC23, TTC28, TTF2, TTYH1, TTYH2, TWSG1, TXNDC5, TXNIP, TYMS, TYROBP, UBA7, UCP2, UGGT2, UGT8, UHRF1, UNC93B1, USH1C, USP18, USP43, UTRN, VAMP5, VAMP8, VANGL1, VAT1, VAV1, VAV2, VCAM1, VCAN, VIM, VIPR2, VSIG4, VSIR, VWA1, VWA2, VWA5A, VWF, VXN, WAS, WASF2, WDR1, WDR35, WDR49, WDR5B, WIPF1, WLS, WNT5A, WNT7A, WWC1, YAP1, YES1, ZBTB42, ZBTB7C, ZC3HAV1, ZCCHC24, ZDHHC4, ZEB1, ZEB2, ZFHX3, ZFHX4, ZFP36, ZFP36L1, ZFP36L2, ZHX2, ZMYND15, ZNF217, ZNF277, ZNF287, ZNF311, ZNF396, ZNF469, ZNF503, ZNF516, ZNF572, ZNF578, ZNF853, ZSCAN23, ZWINT

Column: mmc3.xlsx-oligoastrocytoma-Unnamed_4
Genes (1695): A2M, A2ML1, AADAT, AASS, ABCA1, ABCA8, ABCC4, ABCC6, ABCC9, ABCD1, ABCG2, ABHD15, ABHD4, ABHD5, ABI3, ABI3BP, ACBD7, ACOT1, ACP5, ACSBG1, ACSM5, ACTG1, ACTMAP, ACTN2, ADA, ADAM28, ADAMTS8, ADAMTS9, ADAP2, ADCY2, ADCY7, ADCY8, ADORA3, ADRB2, AEBP1, AGA, AGPAT5, AGRN, AGTRAP, AHCY, AHCYL2, AHNAK, AHR, AIF1, AIMP2, AK5, AKAP13, AKAP19, AKAP3, AKNA, AKR1C3, ALCAM, ALDH1B1, ALDH2, ALDH3B1, ALDH4A1, ALDH9A1, ALK, ALOX5AP, ALPL, AMIGO2, AMOT, AMOTL2, AMZ1, ANGPTL2, ANGPTL4, ANKRD45, ANLN, ANO5, ANO6, ANTXR1, ANTXR2, ANXA1, ANXA2, ANXA4, ANXA5, AOAH, APBB1IP, APBB2, APCDD1, APLF, APLN, APLNR, APOBEC3C, APOC1, APOD, APOE, APOL3, APOL6, APOLD1, APOM, AQP1, AQP4, ARAP2, ARC, ARHGAP10, ARHGAP11A, ARHGAP18, ARHGAP24, ARHGAP25, ARHGAP30, ARHGAP31, ARHGAP32, ARHGAP42, ARHGAP6, ARHGDIB, ARHGEF6, ARID5B, ARL4A, ARMH4, ARNT2, ARPC1B, ARRDC2, ARRDC4, ASAP1, ASAP3, ASCL1, ASXL3, ATOH8, ATP10A, ATP10D, ATP13A4, ATP1A2, ATP6V0E1, ATP7A, ATRNL1, AXL, AZGP1, B2M, B3GALT2, B3GAT1, B3GNT2, B3GNT5, B3GNT9, BAALC, BAIAP3, BAMBI, BARD1, BATF2, BATF3, BAZ1A, BBOX1, BBS12, BCAN, BCAT1, BCHE, BCKDHA, BCL11A, BCL11B, BCL2, BCL2L11, BCL6B, BDH2, BEND5, BGN, BIN2, BIRC3, BLVRB, BMP2, BMP7, BMP8A, BMPR1B, BNC2, BRCA1, BST2, BTBD17, BTG3, BTK, BTN3A2, C10orf90, C19orf38, C1QA, C1QB, C1QC, C1QL1, C1QTNF1, C1QTNF6, C1R, C1RL, C1orf198, C2, C21orf91, C22orf23, C2CD2, C2CD4C, C2orf72, C3, C3AR1, C4A, C5AR1, C6orf120, C6orf52, C7orf25, CA2, CACHD1, CACNA1H, CACNA2D4, CACNG4, CALCRL, CALU, CAMK2A, CAMKV, CAPG, CARD10, CARD11, CARD6, CARHSP1, CASP1, CASS4, CASTOR1, CASZ1, CAT, CAV1, CAVIN2, CBX2, CC2D2A, CCDC102A, CCDC102B, CCDC14, CCDC15, CCDC160, CCDC71, CCDC73, CCDC80, CCDC85A, CCDC88C, CCL2, CCN1, CCN2, CCNB2, CCND1, CCND2, CCNYL1, CCRL2, CD109, CD14, CD163, CD24, CD276, CD302, CD37, CD38, CD4, CD44, CD53, CD58, CD63, CD68, CD74, CD81, CD82, CD9, CD93, CD99, CDC14A, CDC14B, CDC20, CDC25A, CDC42EP1, CDCA5, CDCA7, CDCA7L, CDH1, CDH11, CDH13, CDH2, CDH20, CDH6, CDH8, CDHR1, CDK1, CDK2AP1, CDK4, CDK6, CDKN1A, CDKN1C, CDKN2B, CDT1, CDYL, CEBPA, CEBPB, CENPF, CENPN, CENPQ, CFAP276, CFI, CH25H, CHADL, CHCHD5, CHEK2, CHGA, CHI3L1, CHST1, CHST14, CHST15, CHST3, CHST9, CIB1, CKLF, CLDN11, CLEC2D, CLEC7A, CLIC1, CLIC4, CLU, CMPK2, CMTM1, CMTM3, CMTM5, CNKSR3, CNN2, CNN3, CNP, CNTN3, COL14A1, COL1A2, COL3A1, COL4A1, COL4A2, COL4A5, COL4A6, COL5A2, COPZ2, COQ2, CP, CPM, CPNE2, CPNE5, CPS1, CPT1A, CRACD, CRB2, CREB3L2, CRIP2, CRISPLD1, CRYAB, CRYBG3, CRYZ, CSF1, CSF1R, CSF2RB, CSF3R, CSGALNACT1, CSMD3, CSPG4, CSPG5, CSRNP1, CSRP2, CTNNA1, CTSC, CTSH, CTSO, CTSS, CTXN1, CX3CL1, CX3CR1, CXCL12, CXCL14, CXCL16, CXCR4, CYB561D2, CYBA, CYBB, CYBRD1, CYFIP1, CYP1B1, CYREN, CYTH4, CYTIP, DAAM2, DACH1, DAD1, DAG1, DAP, DAPK1, DARS1, DBI, DBX2, DCAKD, DCC, DCDC2, DCHS1, DCHS2, DCLK2, DCX, DDAH2, DDN, DDO, DDR1, DDX60, DDX60L, DECR1, DEF6, DENND2A, DENND3, DEPDC7, DERA, DGAT2, DGKB, DHFR2, DHRS3, DHRS4, DHRSX, DIAPH2, DIAPH3, DIO2, DIPK1C, DIRAS3, DISC1, DISP3, DLEC1, DLL1, DLL3, DNAAF19, DNAH7, DNAH9, DNASE2, DNER, DOCK1, DOCK10, DOCK11, DOCK2, DOCK8, DOK1, DOK5, DOLK, DPCD, DPEP2, DPP10, DPYD, DPYSL3, DRAM1, DRP2, DSC2, DSCAM, DSCAML1, DSEL, DTX3L, DUSP18, DUSP19, DUSP6, DYRK3, E2F1, E2F3, EBF4, ECE1, ECM2, EDN3, EDNRA, EDNRB, EEPD1, EFEMP1, EFHD1, EFNB3, EGFR, EGLN3, EGR1, EGR3, EHHADH, EIF3CL, EIF4EBP1, EIF4EBP3, EIF5AL1, ELF1, ELF4, ELFN1, EMB, EMILIN1, EML1, EMP1, EMX2, ENAH, ENC1, ENKUR, ENOX1, ENPP2, ENPP6, ENTREP1, EPAS1, EPB41L2, EPB41L4A, EPHA3, EPHB2, EPHB4, EPOP, ERAP1, ERAP2, ERBB2, ERBB3, ERBIN, ERF, ERMAP, ETFRF1, ETNK2, ETS1, ETV6, EVC, EVI2A, EVI2B, EYA2, EZR, F12, F13A1, F3, F5, F8, FA2H, FADS1, FADS2, FAM111A, FAM120C, FAM167A, FAM181B, FAM78A, FAM81A, FANCF, FARP1, FAS, FAT1, FAT3, FAT4, FBLN5, FBN1, FBXL14, FBXL18, FBXL7, FBXO32, FBXO36, FCER1G, FCGBP, FCGR1A, FCGR2A, FCGR3A, FCGRT, FDXACB1, FERMT1, FERMT2, FERMT3, FGD2, FGD3, FGF11, FGF13, FGF2, FHL3, FHOD3, FIBIN, FILIP1, FILIP1L, FJX1, FKBP10, FKBP5, FLI1, FLRT2, FLT3LG, FLVCR2, FMO2, FMO4, FMOD, FN1, FNDC3B, FOS, FOSB, FOXD1, FOXJ1, FOXM1, FOXO1, FOXO3B, FPR1, FREM2, FRMD4B, FRMPD1, FSCN1, FSTL1, FXYD5, FYB1, FYCO1, FZD5, FZD8, G6PC3, GAB1, GAB2, GAB3, GADD45A, GAL3ST1, GAL3ST4, GALM, GALNT10, GALNT6, GAS1, GASK1B, GATA2, GATD3, GBP1, GBP2, GBP3, GBP4, GCLC, GDF1, GEM, GFAP, GFRA1, GFRA2, GGT5, GHR, GIMAP1, GIMAP2, GIMAP4, GIMAP5, GIMAP6, GIMAP8, GIPC3, GJA1, GJB1, GLB1L2, GLDC, GLDN, GLI2, GLI3, GLIPR1, GLIPR2, GLIS3, GLT8D2, GLTP, GLUD1, GLUD2, GLUL, GM2A, GMFG, GMIP, GNA12, GNA13, GNA14, GNAI2, GNB4, GNG12, GNG2, GNG5, GNL3L, GOLIM4, GPC2, GPC4, GPC5, GPC6, GPIHBP1, GPM6B, GPNMB, GPR137B, GPR153, GPR160, GPR17, GPR37, GPR75, GPSM3, GPT2, GPX1, GPX3, GRAMD2B, GRAP, GRHL3, GRIA3, GRID1, GRIK3, GRIK4, GRIN3A, GRN, GSDME, GSG1L, GSN, GSTZ1, GTSE1, GUCY1A1, GULP1, GYG2, GYPC, HADHB, HARBI1, HAVCR2, HCFC2, HCK, HCLS1, HCST, HDAC1, HEATR5A, HEG1, HEPACAM, HEPH, HERC5, HERC6, HES6, HEY1, HEY2, HEYL, HFE, HHAT, HHEX, HIPK2, HK2, HLA-A, HLA-B, HLA-C, HLA-DMA, HLA-DMB, HLA-DOA, HLA-DPA1, HLA-DQB1, HLA-DRA, HLA-DRB1, HLA-DRB5, HMCN1, HMG20B, HMGB3, HMGN5, HMMR, HMOX1, HNMT, HNRNPA1L2, HPSE, HSD17B12, HSDL2, HSPA2, HSPB8, HSPG2, HTRA1, HVCN1, HYAL2, HYCC1, ICAM1, ID1, ID2, ID3, ID4, IDH2, IDS, IER3, IFI16, IFI30, IFI35, IFI44, IFI44L, IFIH1, IFIT2, IFIT3, IFNGR1, IFT70A, IGDCC4, IGF2, IGFBP2, IGFBP3, IGFBP7, IGSF1, IGSF11, IGSF3, IGSF6, IKBIP, IKZF1, IL10RA, IL12A, IL13RA1, IL15RA, IL17RD, IL18, IL1RAP, IL33, IL4I1, IMPA2, IMPACT, INAVA, INF2, INHBB, INPP5D, INPPL1, IP6K3, IQCH, IQCK, IQGAP2, IRAG1, IRAG2, IRAK3, IRF8, ISG15, ISLR, ISOC1, ITGA5, ITGA6, ITGAL, ITGAX, ITGB2, ITGB4, ITGB8, ITM2A, ITM2C, ITPKB, ITPR2, ITPRIP, ITPRIPL2, JAG1, JCAD, JPH2, KALRN, KANK2, KCNE3, KCNF1, KCNH8, KCNIP1, KCNIP3, KCNJ10, KCNJ2, KCNJ8, KCNK2, KCNMB1, KCNN3, KCNQ1, KCNS3, KCNT2, KCTD4, KDR, KHDRBS3, KIAA0040, KIAA1549, KIAA1671, KIAA1755, KIF11, KIF13B, KIF17, KIF21B, KIF23, KIF24, KIF26A, KIF2A, KIF7, KITLG, KLF10, KLF15, KLHL13, KLHL25, KLHL4, KLHL5, KLK6, L3MBTL4, LACTB2, LAIR1, LAMA1, LAMA4, LAMB2, LAMC3, LAMP2, LAP3, LAPTM4B, LAPTM5, LAYN, LBH, LCP1, LCP2, LDB2, LFNG, LGALS3BP, LGALS9, LGR5, LHFPL2, LHFPL3, LIFR, LILRB1, LILRB2, LILRB4, LIMD2, LIPA, LITAF, LIX1, LMO3, LOXL3, LPAR2, LPAR6, LPCAT2, LPL, LRATD2, LRIG1, LRIG3, LRP10, LRP4, LRP5, LRRC1, LRRC10B, LRRC17, LRRC4C, LRRC8A, LRRC8B, LRRC8C, LRRCC1, LRRN1, LRRTM1, LRRTM4, LSP1, LSR, LTBP1, LTBP4, LUZP2, LY6H, LY96, LYL1, LYPD1, LYVE1, LYZ, LZTS1, MAFB, MAG, MAGED4, MAGED4B, MAGEL2, MAGT1, MAN2B2, MAOA, MAP3K8, MAP7D3, MAPKAPK3, MAPRE1, MARCKSL1, MASP1, MAST3, MATN2, MATR3, MBOAT1, MCUB, MDFI, MDFIC, MDGA2, MEF2C, MERTK, MEST, METTL1, MEX3A, MFAP3, MFAP4, MFNG, MFSD2A, MGP, MID1IP1, MID2, MINDY4, MITF, MKLN1, MKRN3, MKX, MLC1, MMD, MMD2, MMP14, MMP19, MMP2, MMP28, MN1, MNDA, MPEG1, MPST, MRC2, MRO, MRPL19, MS4A4A, MS4A6A, MS4A7, MSI1, MSMP, MSN, MSR1, MSTN, MSX1, MT1X, MT2A, MTAP, MTHFD2, MX1, MX2, MYBPC1, MYC, MYCN, MYH7, MYLK, MYLK2, MYLK3, MYO10, MYO16, MYO1E, MYO1F, MYO7B, MYOF, NAGLU, NAV1, NBPF10, NCALD, NCAM2, NCAN, NCAPH, NCF1, NCF2, NCKAP1L, NCKAP5, NDE1, NDN, NDRG1, NDST1, NECAB1, NECAB2, NECTIN2, NECTIN3, NEDD1, NEDD4, NEDD9, NEK11, NEK6, NES, NEU4, NEURL1B, NFAM1, NFATC1, NFKB2, NGEF, NIBAN1, NID1, NINJ1, NINJ2, NIPAL4, NKAIN4, NKX2-2, NLGN3, NLRC5, NLRP3, NMB, NME2, NMI, NOTCH1, NOTCH2, NOTCH3, NPAS3, NPC2, NPL, NPM3, NPNT, NPTX2, NRARP, NRG3, NRGN, NRP1, NRP2, NT5E, NTN1, NTN4, NTRK2, NTSR2, NUF2, NUSAP1, NWD1, NXPH1, NXT2, OAF, OAS1, OAS2, OAS3, OASL, ODC1, OLFM2, OLFML2A, OLFML2B, OLFML3, OLIG1, OLIG2, OLR1, OMG, OPHN1, ORAI1, OSBPL11, OSBPL3, OSGIN2, OTULINL, P2RY13, PABPC5, PACC1, PACRG, PADI2, PALLD, PALM2AKAP2, PAMR1, PANX1, PARD3, PARM1, PARP12, PARP14, PARP4, PARP9, PARVG, PBXIP1, PCBD2, PCDH10, PCDH17, PCDH18, PCDH19, PCDH7, PCDH8, PCDHB8, PCDHB9, PCDHGA10, PCDHGC3, PCDHGC5, PCOLCE2, PCSK1, PCSK6, PCYT1B, PDE11A, PDE2A, PDE4B, PDE8A, PDGFC, PDGFRA, PDK3, PDK4, PDLIM5, PDLIM7, PDZRN3, PEA15, PFKFB2, PFKFB3, PGCKA1, PGF, PHF21B, PHGDH, PHLDA1, PHLPP1, PHYHIPL, PI16, PID1, PIK3AP1, PIK3R1, PIK3R5, PLA2G4A, PLAAT4, PLAU, PLBD1, PLCB2, PLCG2, PLCXD2, PLD1, PLD4, PLEK, PLEKHA2, PLEKHA4, PLEKHA7, PLEKHG1, PLEKHM3, PLEKHO2, PLIN3, PLK2, PLP1, PLPP3, PLPPR4, PLPPR5, PLS3, PLSCR1, PLSCR4, PLTP, PLVAP, PLXDC2, PLXND1, PMAIP1, PMEPA1, PMP2, PMP22, PNMA2, PNPO, POC1A, PODN, PODXL, POFUT1, PON2, POPDC1, POPDC3, POU3F2, PPARA, PPIB, PPIC, PPIF, PPP1R14B, PPP1R3B, PPP1R3C, PPP2R3A, PPP2R5A, PRCP, PRDM16, PRDM5, PRELP, PREX1, PRICKLE2, PRKCA, PRKCQ, PRKD1, PRKD2, PRKD3, PRKX, PRMT2IP, PROM1, PROS1, PRR5L, PRRG1, PRRG4, PRRX1, PRSS23, PRTFDC1, PRTG, PSAT1, PSD4, PSENEN, PSKH1, PSMA2, PSMB8, PSMB9, PSTPIP1, PTAFR, PTGFRN, PTGIS, PTGS1, PTPN13, PTPN6, PTPN7, PTPRC, PTPRF, PTPRK, PTPRO, PTPRT, PTPRZ1, PTTG1IP, PWP2, PXDN, PYCR1, PYGL, QKI, QPCT, RAB13, RAB20, RAB31, RAB32, RAB3IL1, RAC2, RAD9B, RADX, RAMP1, RAMP2, RANBP3L, RAP2A, RAP2B, RASAL3, RASD1, RASGRP3, RASGRP4, RASL10A, RASL12, RASSF2, RBM43, RBM47, RCBTB2, RCSD1, RDH10, RDX, RELB, RELL1, RENBP, RFTN2, RFX4, RGMA, RGPD3, RGS1, RGS10, RGS4, RGS9, RHBDF2, RHOBTB1, RHOBTB3, RHOC, RHOG, RHOU, RHPN1, RIN2, RIN3, RIPK2, RNASE1, RNASE4, RNASEL, RNASET2, RND2, RND3, RNF125, RNF141, RNF180, ROBO4, RP2, RPL41, RPRM, RPSA2, RREB1, RSAD2, RTKN, RUNX1, RUNX2, RUNX3, RXRA, RXRG, S100A1, S100A10, S100A11, S100A16, S1PR1, S1PR2, S1PR3, SACK1H, SACS, SALL1, SALL3, SAMD11, SAMD5, SAMD9, SAMD9L, SAMSN1, SASH1, SASH3, SATB2, SCAMP2, SCARA3, SCD, SCD5, SCG3, SCIN, SCRG1, SDC3, SDK1, SDK2, SDSL, SEC14L2, SELENOP, SELL, SELPLG, SEMA3C, SEMA5A, SEMA5B, SEMA6D, SERF1A, SERPINA1, SERPINB8, SERPINE1, SERPINE2, SERPINF1, SFRP2, SFRP4, SGCD, SGK3, SGSH, SH3BGRL, SH3BP2, SH3BP4, SH3KBP1, SH3RF1, SH3RF3, SH3TC1, SH3TC2, SHB, SHC2, SHC4, SHD, SHISA9, SHKBP1, SHROOM2, SHROOM4, SIGLEC10, SIL1, SIPA1, SIPA1L2, SIX5, SKA3, SLA, SLC10A4, SLC11A1, SLC12A4, SLC12A8, SLC14A1, SLC15A2, SLC15A3, SLC16A1, SLC1A2, SLC1A3, SLC1A4, SLC1A5, SLC24A4, SLC25A15, SLC25A18, SLC25A20, SLC25A33, SLC26A4, SLC26A9, SLC29A3, SLC2A10, SLC2A4, SLC2A5, SLC31A2, SLC35D2, SLC35F1, SLC35F2, SLC37A2, SLC38A3, SLC38A5, SLC39A1, SLC39A11, SLC40A1, SLC44A5, SLC45A3, SLC49A4, SLC4A2, SLC4A4, SLC6A9, SLC7A11, SLC7A2, SLC7A7, SLC9A9, SLCO1A2, SLCO1C1, SLCO2A1, SLCO2B1, SLFN11, SLFN12, SLFN13, SLIT1, SLITRK2, SMAD1, SMAD3, SMOC1, SMOX, SNTB1, SNX18, SNX22, SNX7, SORCS1, SORT1, SOX1, SOX11, SOX13, SOX2, SOX21, SOX4, SOX5, SOX6, SOX8, SOX9, SP100, SP110, SPA17, SPARC, SPARCL1, SPATA24, SPHK1, SPI1, SPN, SPOCD1, SPON1, SPP1, SPR, SPSB1, SPSB4, SPTLC1, SPTLC3, SQOR, SRBD1, SRGAP1, SRGN, SRI, SRPX, SSPN, ST6GAL1, ST6GAL2, ST8SIA4, STAB1, STARD8, STC2, STING1, STK17B, STK3, STOM, STON1, STON2, STOX1, STX17, SUCLG2, SULF1, SULF2, SULT1C4, SUMF1, SUSD1, SUSD5, SYDE1, SYK, SYNC, SYNM, SYNPO2, SYPL1, SYT17, SYTL3, SYTL4, TAFA2, TAGAP, TAL1, TAMALIN, TANC2, TAPBPL, TARDBP, TAX1BP3, TBX15, TBX19, TBXA2R, TBXAS1, TCF12, TCF7L2, TCIM, TCN2, TEAD1, TET2, TF, TFPI, TGFB1, TGFB2, TGFBI, TGFBR2, TGFBR3, TGIF1, TGIF2, THBS2, THBS4, THRB, THSD4, TICAM1, TIE1, TIMP2, TIMP3, TIPARP, TIPE2, TIPE3, TJP1, TJP2, TLR1, TLR2, TLR3, TLR4, TLR5, TM6SF1, TM7SF3, TMBIM6, TMC6, TMC8, TMCC3, TMCO4, TMED1, TMED10, TMEM100, TMEM106A, TMEM117, TMEM119, TMEM123, TMEM131L, TMEM132B, TMEM140, TMEM144, TMEM150C, TMEM154, TMEM176A, TMEM176B, TMEM187, TMEM45A, TMEM47, TMEM54, TMEM63A, TMEM86A, TMT1A, TMTC1, TMX1, TNC, TNFAIP3, TNFRSF10B, TNFRSF12A, TNFRSF19, TNFRSF1A, TNFRSF1B, TNFRSF21, TNIP2, TNS1, TOP1MT, TOR3A, TOX, TOX2, TOX3, TP53, TP53BP2, TP53I3, TPBG, TPP1, TPX2, TRAF3IP2, TRAF4, TRIL, TRIM14, TRIM21, TRIM22, TRIM36, TRIM38, TRIM47, TRIM5, TRPS1, TSC22D4, TSHZ3, TSKU, TSPAN11, TSPAN12, TSPAN14, TSPAN3, TSPAN6, TSPO, TST, TTC23, TTC28, TTYH1, TTYH2, TXNDC5, TXNIP, TYMS, TYROBP, UCP2, UGGT2, UGT8, UHRF1, UNC93B1, USH1C, USP18, USP43, UTRN, VAMP5, VAMP8, VANGL1, VAT1, VAV1, VAV2, VCAM1, VCAN, VIM, VIPR2, VSIG4, VSIR, VWA2, VWA5A, VWF, VXN, WAS, WASF2, WDR1, WDR35, WDR49, WDR5B, WIPF1, WLS, WNT5A, WNT5B, WNT7A, WNT7B, WWC1, YAP1, YES1, ZBTB42, ZBTB47, ZBTB7C, ZC3HAV1, ZCCHC24, ZDHHC22, ZDHHC4, ZEB1, ZEB2, ZFHX3, ZFHX4, ZFP36, ZFP36L1, ZFP36L2, ZHX2, ZMYND15, ZNF217, ZNF277, ZNF287, ZNF311, ZNF396, ZNF469, ZNF503, ZNF516, ZNF572, ZNF578, ZNF853, ZSCAN23, ZWINT
